Paper: PMC4209049
Gene lists read by software from the paper's tables and supplementary files (Rummagene). Names were converted to human gene symbols, whatever the organism studied; row order is not kept.

Column: 40478_2014_Article_9146.nxml--Case
Caption: and national IRB regulations. Characteristics of control and AD subjects are listed in Table **1**  Characteristics of control and AD subjects examined in this studyC1C2C3C4C5C6C7A1A2A3A4A5A6A7A8
Genes (8): SEMA4D, C4A, C3, C7, C5, TWF1, C2, C6
